Paper: PMC6170378
Gene lists read by software from the paper's tables and supplementary files (Rummagene). Names were converted to human gene symbols, whatever the organism studied; row order is not kept.

Column: 41598_2018_Article_32847.nxml--Gene_1
Caption: Gene-specific primers were designed using primer-blast (http://www.ncbi.nlm.nih.gov/tools/primer-blast/). The primer sequences were listed in Table **4**  Primer sequences of the 18 enzymes related to pAp metabolismCHST12CHST15TPST1TPST2GAL3ST1PAPSS1PAPSS2IMPAD1BPNT1
Genes (9): PAPSS1, TPST2, CHST12, CHST15, BPNT2, GAL3ST1, PAPSS2, TPST1, BPNT1
